Paper: PMC8458293
Gene lists read by software from the paper's tables and supplementary files (Rummagene). Names were converted to human gene symbols, whatever the organism studied; row order is not kept.

Column: 41467_2021_25288_MOESM5_ESM.xlsx-RM10_18-Chromosome_10_18
Caption: values were quantified (Supplementary Data 1). We compared the distribution of mRNA and protein log**2**  Supplementary Data 2
Genes (316): NDUFB8 LRRC20 NSMCE4A PITRM1 SEH1L EIF4EBP2 PSAP HNRNPH3 RSU1 PARD3 CAMK1D MRPL43 MAPRE2 VPS4B FHIP2A PSMG2 ECD OPTN ACTR1A TXNL1 RNMT ATP5F1A CISD1 KIAA1217 WDR11 SMC3 CUEDC2 MIMS1 PRDX3 RPS24 BUB3 JMJD1C FAS WASHC2C TYMS ACADSB MCU PI4K2A INPP5F YME1L1 RTTN PIK3C3 WAC MKI67 CDC123 NT5C2 C10orf88 PTPN2 CACUL1 TRUB1 HERC4 THOC1 ZMIZ1 SEC23IP SEC24C KIF11 HSPA14 MRPS16 AKR1C3 ATP8B1 CASP7 PDCD4 XPNPEP1 TSPAN14 NDUFV2 HTRA1 EIF3A LMAN1 PTGR3 KATNAL2 IDE PTPRE PPP3CB POLI ANK3 IFIT3 DDX21 BCCIP HELLS DHTKD1 MTG1 TIAL1 DOCK1 NRP1 AFG3L2 GDI2 CHUK ARHGAP22 ARK2N RELCH UROS TFAM GHITM TUBGCP2 SVIL MARCHF5 FECH PDLIM1 MINPP1 MBD2 RPP38 RUFY2 UBTD1 EXOSC1 AKR1C2 HSPA12A EPG5 RPP30 NUDT5 ROCK1 SMAD4 RRP12 MYOF RGS10 KIF5B ERCC6 NARS1 HK1 ATP5F1C TACC2 DNAJC1 PPP4R1 C18orf32 CUL2 BMS1 ZSWIM8 COX15 SLK POLR3A RIOK3 MASTL NHLRC2 ATE1 GTPBP4 LARP4B RAB18 HABP2 ADK ZNF24 RMC1 ZEB1 IER3IP1 TAF5 PLAU SCD P4HA1 ALDH18A1 CSTF2T OSBPL1A DNMBP BTAF1 VCL HNRNPF TXNL4A CHMP1B IDI1 NMT2 YES1 SUPV3L1 VAPA CTBP2 KIFBP BLOC1S2 ATAD1 RBM17 FAM171A1 BICC1 ABLIM1 CTDP1 ASCC1 KCNMA1 CCDC6 CCNY DSG2 SMNDC1 ARMH3 VTI1A PAPSS2 ERLIN1 MICU1 MTPAP DDX50 GSTO1 PPA1 SERPINB2 ANXA11 TYSND1 SPIRE1 BAG3 ADD3 ATP5MK TIMM21 AKR1C1 SEPHS1 ARL3 ANXA7 GALNT1 CNDP2 VPS26A DPYSL4 RPRD1A POFUT4 IFIT5 ME2 LIPA STAM ZWINT NOC3L RAB12 PRXL2A COMMD3-BMI1 VIM MMS19 ENOSF1 THNSL1 NOLC1 PARG RALBP1 SHOC2 NEDD4L ELP2 ARHGAP12 FHOD3 SAR1A CWF19L1 KIF20B CHCHD1 SMCHD1 AIFM2 CEP55 NDC80 ANKRD12 MCMBP FRA10AC1 CHST3 SUFU UPF2 ZCCHC24 TRAPPC8 CXXC1 KDSR ACBD5 ADO PDZD8 NRBF2 CCAR1 CDH2 ABI1 RAB31 CSGALNACT2 IFIT1 MACROH2A2 EXOC6 RAB27B HPS6 SNRPD1 NFKB2 DLG5 ITGB1 GOT1 TUBAL3 PFKP FAM107B OAT KIN CAMK2G USP14 TTC39C SERPINB8 ITPRIP NPM3 PPP2R2D MBD1 PYROXD2 OGA CALML3 NPC1 TMX3 DNAJC9 SHTN1 SMAD2 GLRX3 DNAJB12 EPB41L3 REEP3 MTCL1 PPIF CYB5A PFKFB3 NAPG EEF1AKMT2 PTEN WDR37 WAPL VDAC2 GBF1 TM9SF3 PRTFDC1 TWSG1 PDCD11 ACAA2 AP3M1 SFXN3 TUBB6 HIF1AN ECHS1 ABRAXAS2 STAMBPL1 ZMYND11 SGPL1 PGAM1 DYM PIP4K2A DPCD PLEKHA1 SIRT1

Column: 41467_2021_25288_MOESM5_ESM.xlsx-RM13-Chromosome_13
Caption: values were quantified (Supplementary Data 1). We compared the distribution of mRNA and protein log**2**  Supplementary Data 2
Genes (96): SLC7A1 AKAP11 TM9SF2 RB1 LIG4 SLC9D1 VWA8 MICU2 PSPC1 MYCBP2 DIAPH3 SAP18 FARP1 HSPH1 LMO7 MTMR6 VPS36 TSC22D1 FNDC3A UCHL3 STARD13 ALG11 GPALPP1 NUP58 CARS2 ITM2B SPART TPP2 IRS2 PDS5B PCCA PCID2 TBC1D4 KPNA3 GPC6 SUCLA2 KCTD4 NBEA OBI1 GTF3A CHAMP1 SACS INTS6 ALG5 RNASEH2B MPHOSPH8 UBAC2 DNAJC3 MRPS31 POMP UGGT2 MTIF3 MZT1 SUGT1 B3GLCT ARGLU1 POGLUT2 COG3 NAXD UFM1 CDC16 PIBF1 CKAP2 MIPEP PARP4 NUDT15 ARHGEF7 WBP4 DOCK9 ZDHHC20 RBM26 SPRYD7 DIS3 TUBGCP3 ABCC4 COMMD6 IPO5 STK24 RPL21 LAMP1 ZC3H13 ESD MED4 RFC3 LRCH1 KATNAL1 CLN5 GTF2F2 CUL4A KCTD12 XPO4 COG6 RASA3 EXOSC8 TPT1 COL4A2

Column: 41467_2021_25288_MOESM5_ESM.xlsx-RM19p-Chromosomes_19p
Caption: values were quantified (Supplementary Data 1). We compared the distribution of mRNA and protein log**2**  Supplementary Data 2
Genes (170): ILF3 DAPK3 RPS28 KANK2 RANBP3 SLC35E1 HMG20B GCDH GNA11 GPR108 SH3GL1 MLLT1 KHSRP CLPP GET3 BTBD2 NFIX EPS15L1 NACC1 MBD3 HDGFL2 RAB3D FARSA MYDGF KEAP1 WDR18 UPF1 TIMM29 PGLS PLIN3 UHRF1 AP3D1 GTF2F1 DDX49 NDUFA11 SUGP2 NDUFA7 HAUS8 PTBP1 SAMD1 COLGALT1 DUS3L DNAJB1 RPL18A TLE5 TIMM44 RAVER1 GADD45GIP1 CDC34 AKAP8 LRRC8E CALR NFIC PIN1 DNASE2 NOTCH3 RAB3A CNN2 DNMT1 TPGS1 MVB12A SAFB DHPS YJU2 JUND FBXL12 FAM32A MRPL4 TNPO2 RAB8A ECSIT ARMC6 SCAMP4 SHFL PTPRS HOMER3 UBL5 TMED1 BSG NDUFS7 MAN2B1 LONP1 TIMM13 SF3A2 C19orf25 POLR2E SYDE1 CHERP QTRT1 RNASEH2A UBXN6 SGTA NDUFA13 STX10 JUNB CC2D1A FKBP8 EEF2 HOOK2 LSM4 TRAPPC5 MED16 HACL2 LMNB2 SPC24 NR2C2AP THOP1 DAZAP1 USE1 MAP1S PKN1 AKAP8L MYO9B CIRBP HNRNPM GIPC1 DDX39A DNM2 PRDX2 RPL36 KLF16 FSD1 PIK3R2 TECR BRD4 GATAD2A ARHGEF18 ATP13A1 LSM7 NCLN RAD23A CHAF1A GPX4 MRI1 EIF3G ATP5F1D DPP9 RPS15 GAMT DOHH PNPLA6 COPE MRPL54 TMEM205 SAFB2 SUGP1 PRKCSH CARM1 TRIP10 ELAVL1 CDC37 TRMT1 LDLR AP1M1 CRTC1 RFX1 SMARCA4 TPM4 TRIR MRPL34 CCDC124 C19orf53 BABAM1 DDA1 NDUFB7 KRI1 MAP2K2 ZBTB7A SLC27A1 WIZ

Column: 41467_2021_25288_MOESM5_ESM.xlsx-RMX-Chromosome_X
Caption: values were quantified (Supplementary Data 1). We compared the distribution of mRNA and protein log**2**  Supplementary Data 2
Genes (176): PDZD11 LAGE3 EBP MSN MAGED1 ABCD1 APOO CASK SLC25A6 UBA1 F8A1 NDUFB11 AP1S2 USP11 HNRNPH2 WDR13 RAB9A IKBKG NKRF LRCH2 COX7B ERCC6L PRAF2 ATP6AP1 BCAP31 PSMD10 ARMCX1 DMD MORF4L2 PRPS1 WDR44 STK26 RNF113A HPRT1 UXT IDS SMARCA1 CD99L2 RAP2C TXLNG DNASE1L1 LAMP2 KDM5C TBC1D8B YY2 SMS RBBP7 PRDX4 GRIPAP1 UBL4A PBDC1 YIPF6 MAGT1 ACOT9 HTATSF1 UBQLN2 SNX12 TRMT2B FUNDC1 PRPS2 PDHA1 APOOL RPL10 ATP7A MTM1 MTMR1 HDAC6 HMGN5 OPHN1 PIN4 FUNDC2 ALG13 FTSJ1 HUWE1 GTPBP6 HCFC1 SH3KBP1 SLC25A5 RPS6KA3 CDK16 EMD CD99 DHRSX TMSB4X FAM120C POLA1 TIMM8A STAG2 ARAF VAMP7 SYAP1 LAS1L MID1 MMGT1 MECP2 RP2 ATP11C RPS4X PGRMC1 PIR RBM10 AIFM1 GPRASP2 SLC9A6 GLA GPKOW G6PD MAGED2 PQBP1 PHF6 C1GALT1C1 CUL4B TSR2 ASMTL TCEAL1 CCDC22 NSDHL UPF3B CHM OCRL RBM3 HCCS ARMCX3 CSTF2 UTP14A NAA10 GDI1 TCEAL4 PLP2 USP9X VMA21 ACSL4 SLC35A2 IDH3G KIF4A IGBP1 HDAC8 UBE2A SH3BGRL FMR1 HMGB3 CETN2 FLNA ATRX HSD17B10 GNL3L PHKA1 FAM50A SSR4 MOSPD2 MED14 RBMX2 NONO BRCC3 ABCB7 TIMM17B CTPS2 SLC9A7 ATP6AP2 OGT THOC2 AKAP17A PGK1 MPP1 SLC16A2 IRAK1 PLS3 DIAPH2 MAP7D3 ARMCX2 SMC1A VBP1 GSPT2 MCTS1 RBMX DKC1

Column: 41467_2021_25288_MOESM5_ESM.xlsx-RM10_18_Corum-Chromosome_10_18_No_Corum
Caption: values were quantified (Supplementary Data 1). We compared the distribution of mRNA and protein log**2**  Supplementary Data 2
Genes (237): PLEKHA1 PI4K2A MKI67 ROCK1 PITRM1 GSTO1 UROS SUFU RNMT CYB5A PPP4R1 NSMCE4A DNMBP PYROXD2 AKR1C2 LMAN1 GLRX3 IDE SEC23IP ERLIN1 HIF1AN MCMBP IDI1 CNDP2 ANK3 CUEDC2 RAB31 CAMK1D DLG5 MASTL WAC SERPINB2 ADD3 CACUL1 EPB41L3 CDH2 ZNF24 PPP2R2D POFUT4 PDLIM1 CCDC6 TMX3 KIFBP PDCD11 RTTN ARHGAP22 CASP7 PTEN TSPAN14 NOC3L RUFY2 NT5C2 UBTD1 MCU NPC1 PGAM1 TIMM21 SEC24C ACBD5 CHCHD1 ARMH3 LARP4B JMJD1C VPS4B BTAF1 CHST3 ERCC6 RMC1 AKR1C3 MINPP1 MTPAP ABLIM1 TRUB1 CAMK2G ARK2N NUDT5 MAPRE2 NMT2 CSTF2T TM9SF3 SHOC2 CALML3 PRTFDC1 ENOSF1 PIP4K2A PPIF NHLRC2 TRAPPC8 NARS1 OGA C18orf32 SCD HK1 MTCL1 ALDH18A1 RPRD1A POLI ATAD1 HSPA12A ME2 ACADSB AIFM2 EPG5 ATP5MK FECH IFIT5 WDR37 WASHC2C ZCCHC24 HTRA1 SLK ATE1 PDZD8 MTG1 ACAA2 FAM107B FHOD3 VAPA TYSND1 IER3IP1 DNAJB12 DNAJC9 STAMBPL1 TFAM PAPSS2 RAB27B SMCHD1 PPA1 KATNAL2 TIAL1 SPIRE1 RRP12 SERPINB8 ADO EEF1AKMT2 EIF4EBP2 GOT1 TUBB6 DDX50 ITPRIP CEP55 PFKP MIMS1 YME1L1 PARG ABRAXAS2 AKR1C1 SHTN1 FHIP2A GBF1 USP14 RAB12 GTPBP4 FAM171A1 THNSL1 DPYSL4 LRRC20 GDI2 MMS19 OAT ADK NPM3 DPCD CWF19L1 KDSR KIF20B CDC123 PTPRE MYOF PRDX3 IFIT1 COX15 PSAP C10orf88 POLR3A RSU1 PLAU NEDD4L WAPL REEP3 PFKFB3 CXXC1 BMS1 ARL3 INPP5F HELLS TUBAL3 SEPHS1 ATP8B1 DYM CSGALNACT2 LIPA RAB18 ZMIZ1 BICC1 RIOK3 VIM IFIT3 ZMYND11 TXNL1 TTC39C GALNT1 SAR1A HNRNPH3 MARCHF5 OSBPL1A SFXN3 PRXL2A ZSWIM8 RELCH ECD ARHGAP12 TYMS SUPV3L1 ANXA11 CISD1 PTGR3 XPNPEP1 HERC4 MICU1 RGS10 HABP2 MACROH2A2 VDAC2 DSG2 DHTKD1 FRA10AC1 ECHS1 ANXA7 KIAA1217 SGPL1 NRBF2 GHITM HSPA14 DNAJC1 ANKRD12 COMMD3-BMI1

Column: 41467_2021_25288_MOESM5_ESM.xlsx-RM10_18_Corum-Chromosome_10_18_Corum
Caption: values were quantified (Supplementary Data 1). We compared the distribution of mRNA and protein log**2**  Supplementary Data 2
Genes (79): MRPL43 SMAD4 RPP30 NDC80 PPP3CB CHUK FAS AP3M1 KIN MRPS16 SVIL YES1 TAF5 ASCC1 TUBGCP2 PTPN2 ELP2 CTBP2 RPS24 NFKB2 RPP38 BUB3 KIF5B PDCD4 TXNL4A NDUFV2 ATP5F1A NRP1 OPTN BCCIP CCAR1 STAM CTDP1 ATP5F1C TACC2 KCNMA1 VPS26A EXOC6 EXOSC1 ZEB1 AFG3L2 VCL ZWINT VTI1A SEH1L PIK3C3 THOC1 TWSG1 NOLC1 CCNY PSMG2 HNRNPF CHMP1B MBD2 RALBP1 EIF3A SIRT1 PARD3 NDUFB8 NAPG HPS6 UPF2 P4HA1 SMAD2 SMNDC1 MBD1 ITGB1 BAG3 ABI1 BLOC1S2 ACTR1A KIF11 RBM17 CUL2 WDR11 SNRPD1 DOCK1 DDX21 SMC3

Column: 41467_2021_25288_MOESM5_ESM.xlsx-RM_10_18_Corum_without_10_18-All_chromosomes_w_o_10_18_Corum
Caption: values were quantified (Supplementary Data 1). We compared the distribution of mRNA and protein log**2**  Supplementary Data 2
Genes (1547): LYAR AP3D1 SRP14 UBA3 MRPL14 CHD3 SCAMP1 PSMB6 MRPL41 EIF4E POLD3 RPS9 HSPA8 RBMX GALNS TOPBP1 CCN2 ITGA11 CHMP6 SUPT16H DDX23 RPAP1 CHMP2A RTN4 ACTG1 PLCB3 LAMB1 PPP4C EXOSC10 MCM2 SNAP23 PFN2 PPIL1 CACYBP OPA1 CIB1 BLOC1S3 GLMN CSTF3 CTTN MAP3K4 CPSF3 PRPF4 DLD ADAR DDX20 ACTN4 SF3A2 NCAPH2 PPIL3 VPS26B MSH2 GTF2H3 RPL11 RPS25 CSDE1 CTNNA1 PPP2CB PHC2 TBL1XR1 RBBP5 NDUFS8 TAF4 PHC3 SNX2 INTS3 RPL27 RPS21 SRRM1 RUVBL2 AHNAK MRPL44 RPS23 RPS7 TARDBP HNRNPA3 CCT4 SH3KBP1 CDC16 WDR77 EEA1 NMI MRPL27 BAZ1A PPP2R1B PIGK HSPD1 RAF1 SETDB1 GIPC1 RALY TRIR CTNNB1 LMNA NDUFB5 PAF1 DNM1 SRC VBP1 TAF12 SSR3 ITGB5 AP1G1 MRPL4 PRKAR2A RFC5 EEF1G FIP1L1 MRPS21 COPS3 UBE3A PIN4 NUP85 RPL35 DPY30 DIS3 AKAP1 ERCC4 MTREX DDB1 RNF20 MTIF2 MRPL24 POLR1A TERF2 GATAD2B MICAL1 STAT1 FKBP8 RPL7 PSMD4 HTT RHOA INTS12 YWHAQ INTS9 LSM7 THOC5 APP RPL35A CDC5L INCENP MRPS14 HDGF NDUFAB1 SORBS2 PIGT VPS28 PSMD6 SOS1 NDUFA10 PRKAR2B GEMIN7 NUMA1 CUL3 EXOSC6 EIF4A3 MORF4L2 EDC4 ITCH TP53 TNPO2 RBM39 IRF3 PFDN4 CPSF7 PARK7 SEC61B CDK5 KARS1 FHL2 GTF2E1 PRPF31 SNX4 CWC15 PAPOLA UBE2V2 SF3B3 DDX17 SMARCE1 CS COIL U2AF1 STX6 PSMD9 RICTOR LUC7L3 VAMP7 RSL24D1 PRKAA1 VPS35 DNAJB2 HNRNPA2B1 ANXA6 GTF3C1 SRCAP NFKBIB MRPS7 AP3S1 SPTAN1 ARID4B CAMLG DCTN3 RINT1 SEMA3C TGFB1 BIRC2 GRB2 HSP90AA1 CYFIP1 FXR1 SRSF2 ERCC1 NELFB RPL5 SMARCC1 GLB1 PMS2 CDC34 RPL21 EXOC1 LSM6 DPF2 MAD1L1 DDX41 EP400 MRPL30 ITGA1 DPM3 DDX6 TIMM44 COG7 ATP5PF CLTC DYNC1LI2 CUL4B ATRIP SUB1 MMP2 MED27 RBBP7 ASF1A UTRN AP3B1 PPM1G MRPL28 SUPT5H AP4S1 BRIX1 CPSF6 TAF10 SMG1 ERC1 SMC1A RPS15 POLR2D AIMP2 CHD4 YBX1 EIF2S1 VPS39 DPM1 SYVN1 MRFAP1 CD9 TSG101 RPL4 KRAS GEMIN6 ILF3 SNAP29 RPL26 SYNCRIP STK39 RYBP LAMTOR3 BRMS1L PHF21A NDUFS2 PDCL MRPS25 SMARCC2 DAP3 PSMA4 LIN7C MPRIP TCP1 DDX1 TUBGCP3 VPS18 SUPT6H BSG THRAP3 DAG1 RNF40 UBQLN2 PPIE OSTC MARK2 YEATS4 SNW1 PTGES3 ACAD8 MEMO1 BCAS2 ITGAV NUDT21 TNIP1 NCAPD3 PRPF6 PLXNA1 TAF6 RPLP2 JUN TOMM40 CBX8 YY1 TP53BP1 HNRNPD DMAP1 KHDRBS1 TUSC3 PFDN6 THOC6 PSMA7 MRPL9 PEX14 IL6ST MRPL45 PPP1CA DYNC1H1 SAP130 NDUFA11 AP2B1 HNRNPA1 MECP2 NAE1 PYM1 EIF4A1 NONO ACTR2 PAIP1 MRPS33 EPHA2 EDC3 AP4E1 ANAPC4 RXRB HGS MED6 TOP1 FNTB BCL10 ELOC ERCC3 RPS5 CFL1 SNRPA1 NELFA TAB1 INTS1 PPP6R3 SUCLA2 CCAR2 PFDN5 DDX42 UBA2 MFAP1 RAD50 RANBP1 CDC27 EBNA1BP2 CD151 AAAS SLC3A2 DAD1 NDUFB7 DARS1 NUF2 PLEKHM2 PSMD8 ARHGAP10 PRP4K NDUFA7 RPS4X DLG1 CLPX GNB2 UBE2L3 MRPS18A DHX30 SRSF11 MRPL13 NPM1 PSMD11 NUP155 PIN1 KMT2D CDC42 RPS10 SNX6 HDAC6 OSTF1 STAG2 CUL4A RSL1D1 CDK12 ATR POLB RPL34 CTNNAL1 PSMC6 MRPS26 PHAX ATP5PO SDCBP THOC2 ISY1 TAF6L TUBA4A MYL6 MRPL18 WASL RPL24 PRPF8 COG4 XRCC1 GINS4 SSB EXOC2 MAP2K4 SMARCA5 RBM28 PGRMC1 GANAB GNA11 PLCG1 SPAG9 PARN FHL3 MOV10 TADA3 EXOSC5 SNX1 SET PALS1 UBAP2L TGFBI CARM1 CCNB1 POLR1B VCP LACTB WTAP MPDZ ACTR3 SNRPE SF3A3 VASP MTA2 BLOC1S1 XPO1 GEMIN5 FIS1 PSMG1 AIFM1 CWC22 PAWR TUBA1B STX7 GCN1 TIMM17B PPP1CB TLE3 IGF2BP3 SRSF6 SRRT TRIM23 NDUFA6 RASA1 PNN MRPS6 GRN MCM7 RAN LAMC1 SORT1 TPX2 RPL10A CAB39 PSMD14 HNRNPM LMO7 ERH DCTN6 PAXBP1 VIRMA GTF2I CCT2 PFN1 HRAS RNF2 VPS29 CRKL PPP2CA RNF123 LUC7L2 NDUFS3 PIK3C2A BRD8 SMARCA1 DDX5 CCNT1 DCP1A PRPF40A HNRNPUL1 HMGB2 MCL1 MED22 PSMD13 ORC3 KPNB1 LGALS3 SKIC2 MAGT1 SRXN1 SIN3A PSMA5 GEMIN4 NXF1 MRE11 IGF2BP1 NUP37 RFC3 TRA2B MYH9 SNRPD2 U2SURP XRCC6 POLR2C EXOSC4 LIG3 SP1 NCBP2 ECSIT CCNT2 CBL MRPS18B EIF3E PSMD5 VDAC1 AKT2 ILF2 EXOC3 TACC3 LYRM4 GIT1 NDUFS4 ELP4 PRUNE1 EEF2 NCAPG RHOT2 EIF3G C1QBP NDUFA9 GAPDH RPS3 ARMC8 TCERG1 SYMPK SHC1 AQR LIG4 PWP1 NCAPH FRG1 MRPL1 MCM6 PCF11 WNK1 HPS5 RPS14 SCYL2 NME1 CCT5 POLE3 ATP5IF1 POLR2H RPL7A NDUFS7 CBX5 CFAP20 WDR82 ACTN1 MRPS2 RO60 NUP93 RPS20 KTN1 HAT1 EXOSC8 HPS3 MRPL11 F3 TBK1 MRPL15 SDHA KGD4 CBX3 ITPR3 RCOR1 HSPA4 PRKCI EIF2S2 SF3B6 PFKL RAPGEF1 PLD1 POU2F1 EIF3J CCNK RPS12 RANBP2 GTF2A2 TEX10 COG2 RPN2 CDK2 RBX1 RPTOR CLNS1A PI4KA PSMB5 PSME3 HCFC1 POLA2 PXN PFDN2 AXL ITGA6 ARPC5 TAF15 CDK9 FBXW8 NDUFS5 RPL9 HUWE1 RPA2 EMD PRKDC HSP90AB1 MED15 RPA3 PRPF3 GTF3C2 MAPK3 ANAPC2 EIF3B DDX39B UIMC1 MYCBP HIP1R GTF2B DDX39A SMARCA4 ARHGEF1 PPP2R1A COPS8 MRPL42 MYH10 ADAM9 ARPC3 LSM5 API5 PRIM2 DNM1L ZNF207 PIK3R4 NUP214 AP1M1 TANK ERCC2 UBE2I PSMD7 MYO1E EXOC4 PDIA3 ANKRD28 AHR LEMD3 ACTL6A NHEJ1 STAT6 SMARCD3 TSC2 COPS6 COG5 STK38 DERL1 UBE2D3 LIG1 MRPL46 DEK STX3 PRKRIP1 MED23 SEL1L MED25 RPL32 ZRANB2 PBRM1 SNRPB2 NBN NUP43 SEC16A PRPF19 RPLP1 RNPS1 CHAF1A STAT2 LSM3 KPNA3 CCT7 NCBP1 ELP3 MRPL21 EXOSC3 NDUFB9 KIF23 PPP1R10 HDLBP KIF3B USP39 NR3C1 ORC4 PSMC1 EIF3I JUP CCNH DAXX SPC24 POLR1G RBBP4 STX4 DHX15 MRPS31 ARHGAP17 NHERF1 CLIP1 PSMB2 ZCRB1 PSMD12 TCF12 ASCC2 NDUFA2 MRPL2 KIF4A EFTUD2 COG6 H1-3 CDK4 RPL29 DHX8 MPHOSPH10 RPS27A H2AX TRIM25 MORF4L1 PSMD1 ERBB2 CHEK2 COPB2 NDUFA8 EIF3M MET TOR1B SRRM2 BAZ1B MRPL49 CAV1 EPRS1 INPP5K CDCA8 COG3 MLST8 AKAP12 UBR5 INTS6 SAE1 RPL22 MRPL3 EIF3F NDUFB10 CAND1 VPS37B NUP107 RFC1 LAS1L CDKN1B KPNA2 SELENOS TIMM9 RPL12 TSEN15 NDUFB3 IPO4 PPP4R2 ASCC3 BRK1 XRN2 AGPS MRPS28 ETF1 NDUFA3 RAB5A ATP5F1B GLG1 LAMA4 POP7 PPP3R1 CTBP1 THBS1 BANF1 BUD13 APPL1 CAPRIN1 YWHAH DNAJC8 CDKN1A PSMA2 ANAPC1 CUL5 CASP2 MDC1 RPL19 SNAPIN GSN CDK7 MRPL22 CHD8 HNRNPH1 NOP58 COG8 AKAP8L FBL HNRNPDL BRD4 NELFE UBAC1 ROCK2 DGCR8 MCC CLPP TRAP1 CKAP5 HDAC2 NRP2 VPS36 PPP3CA DDB2 XRN1 CHMP2B SEC63 POLR1E KDM1A HSPA9 PPIH SCAMP2 RPL23 NFKBIE KIF3A CHEK1 MAP2K1 RBM22 COPS5 HNRNPK YWHAE POLE GNG2 GNB1 ITGA7 EPS15 PUF60 DSN1 PSMB4 AP3M2 NFRKB PSMC4 GPS1 AP1B1 VAMP4 SRSF5 NDUFA5 ITGA5 GSK3B BUB1B TARBP2 RPS8 CEBPB NCKAP1 NUP98 MED21 HNRNPU VPS11 POLE4 SYF2 TAB2 PSMD10 GTF2F1 RPS27 CHMP3 CKS1B LIN9 RNF11 RPN1 PFDN1 ITGA3 NDUFB1 LAMB2 SRPK1 WBP11 CIRBP PRMT5 NAA15 EXOSC7 KEAP1 COPS2 AMFR LSM1 SMU1 AP1S2 ZC3HC1 RBM15 NASP KAT7 UPF1 HNRNPR STAMBP TRIM28 HSPA5 GINS1 MED16 ABCF2 POP4 BUB1 GTF2F2 SCAMP3 FKBP5 SND1 MRPS5 TSC1 CCT3 MACROH2A1 GNAI1 NDUFV1 ATG16L1 NOP56 ZFYVE9 RPS2 STAT5B APEX1 CALR RPL23A TOR1A IKBKB ATP5ME GEMIN2 DDOST MRPS34 SNRPD3 TOMM20 PDHA1 RPL31 NDUFS6 OXSR1 DCTN2 MRPL38 CTSA SMC2 VPS16 LRP1 IMP3 COPS4 MRPL54 IDH1 ITGB8 RELA FLOT2 LSM8 MRPL39 STRAP IKBKG SRSF4 LYN BIRC5 CDC40 PPIA PSMB7 ABL1 MRPS9 MSH3 CHAF1B PELP1 MED14 DCTN4 SNRPA PSEN1 BAX EZH2 DRAP1 ATM SNU13 RPL28 CDKN2A TFIP11 RACK1 PDS5B PSME2 CNTNAP1 GTF2H4 POLR2I DTNBP1 NDUFA12 PIGS RAP1A SSRP1 SQSTM1 AURKA CDK6 TRADD SCYL1 CENPB IFI35 RAB8A TMEM50A SLU7 CTCF LARS1 PPP2R2A GINS2 CRNKL1 MYBBP1A XRCC5 MKLN1 CCN1 PDXK MLH1 CDC73 CHMP5 ANAPC7 PRMT1 NUP205 CASC3 SMARCD2 MRPS11 MRPL16 SAP18 PPP6R1 NDUFC1 URI1 MED4 IMP4 CD81 NUP42 TRIM33 FEN1 AK2 EHMT2 WDR48 SVIP CRK ATP5MF RIN1 TOP2B PRDX1 MED10 P4HB EXOSC2 ZC3H13 SCAF8 NCAPG2 NDUFS1 SPTLC2 MLLT1 CCT6A ITPR1 SEMA7A PKD2 HDAC1 LENG8 RPSA TUFM POLA1 RPL37A MRPS15 POLR2A SLC25A5 RPL15 STT3A DDX46 EGLN1 SUMO1 NCOR2 STUB1 SRI SAP30 EPN1 ATP5MG PTK2B CD63 LLGL1 MRPS10 XAB2 ITGA4 FN1 MBD3 XRCC4 EGFR PRIM1 EED STAM2 FGF2 NUP160 RPL3 FANCD2 CAMK2D AGO2 IK ARID2 SEC13 SNCA CASK PLXNA4 RFC4 MCM5 ACTB EIF3H PARP1 NEK9 ANKRD11 CREBBP CENPC BZW1 PPP6R2 PSMB1 EIF6 GNL3 SKIC8 MRPS35 NCSTN TLN1 MRPS18C POLR2B ATP5F1D CHMP1A ERAP1 BLM PPP6C C1D NFYA PSMC2 TRRAP RBPJ GTF3C4 PEX1 SPC25 TRIP4 TIMM10 TBL3 SRSF3 ELP1 ADAM15 MTA3 COL18A1 SPEN COMMD1 RARS1 INTS11 RPL10 PCNA FBXO11 PSME1 CAP1 MRPL40 UPF3B SMARCD1 TGM2 FAU RBM8A ARHGEF7 STX2 MED20 RPL8 RPA1 SNRPB PRNP MRPS30 MAX CYCS MCM3 THOC3 APAF1 RPL14 TIMM50 SNRNP200 RPS19 TFRC NSL1 SCRIB FNTA PTCD3 CCND1 POLR2E AIMP1 CHMP4A EIF3D COG1 IGF2R LSM4 STT3B MAEA POLD2 EXOC7 ATP5PB SF3B1 SPTLC1 POLR2G LRPPRC CENPH SF3B5 SMARCA2 RIGI PPWD1 LIN54 CAPZB STAT3 MSH6 PLIN3 SRSF1 AP1S1 PSMA6 MATR3 RAB11FIP1 LMNB1 MPHOSPH8 CHMP4B CDC37 BRCC3 SART1 HTRA2 BCL2L1 PABPC1 CCT8 YWHAZ MAP2K2 MEN1 PRKCD SMARCB1 GID8 CTR9 RPL38 PPME1 ARPC1B SNF8 RFC2 EVI5 PDS5A NCAPD2 SF3B2 SH3RF1 MRPL19 EIF3K POLR2F FUS MRPL55 TPR ACIN1 DHX16 RCOR3 GTF3C5 G3BP1 U2AF2 MRPS27 RAB9A BABAM2 RB1 VPS25 S100A6 SSR4 TDP1 RPS3A SUCLG1 RPL37 CENPN MTA1 H1-10 RPS17 IARS1 JAK1 ASAP1 NDUFAF1 AKAP9 PLAUR SMAD3 HTATSF1 PACS1 EXOC5 RPS15A CSTF1 RASAL2 ITGA2 SUZ12 RANBP9 HMG20B ESS2 PPP2R5A MRPL12 SNRPC CAPZA1 TACC1 NUP133 JUND BID HNRNPC CWC27 PSMC5 MTOR ILK INTS5 USP9X SF1 VAMP3 PML AKT1 ZW10 CHTF18 NCOR1 ORC5 TOP2A PSMA3 PTPN11 MAPK1 SF3A1 CCNA2 PTBP1 RUVBL1 COBLL1 TRAF2 PDRG1 CCDC88A MRPL50 USP33 CPSF2 KPNA1 CNN3 MNAT1 IQGAP1 HUS1 UBQLN1 TJP1 PCLAF GNA14 PSMD2 KMT2A GTF2E2 LAMTOR2 RPL18 MRPS12 EXOSC9 INTS4 NUMB FADD ORC2 XPO5 CDC20 SUCLG2 PHF5A CD2AP RPS29 PSMA1 ZEB2 RPL6 SHCBP1 TERF2IP POP1 WDR5 MRPL10 PPP1R12A GNAQ DNMT1 ARID1A TNC CTNNBL1 HEXIM1 DYSF HMG20A ZCCHC8 CASP8 BPTF YWHAG MRPL23 MRPL37 GINS3 YWHAB EXOC8 RPL30 RPS11 ANAPC5 MRPL34 MMP14 UFD1 IRAK1 PSMD3 ITGB6 TXLNA NDUFB4 ELK3 CSNK2A2 GPS2 MOCS2 INTS8 MCM4 GPAA1 CUL1 COPS7A DHX38 SKP1 CPSF4 CHERP ARPC2 GTF3C3 CPSF1 BAG5 LGALS1 GTF3A SNRPF HSF1 RUNX1 RSF1 MED8 MRPL20 STX12 LEO1 NFKB1 PLPP3 PGAM5 EHMT1 EZR CENPQ HDAC3 MRPL48 ATRX ALYREF PLRG1 CDK11B GNAS RPL27A CD2BP2 SRSF9 VTI1B RPL36 CD47 MRPL47 INTS10 CUL7 GLE1 COXFA4 AP4B1 RING1 PRKCSH CHRAC1 OS9 NDUFV3 ASH2L SUDS3 MRPS22 BCAR1 MEAF6 TCOF1 BUD31 NDUFA13 MRPS23 WASF2 DHX9 HDAC7 RPL18A MRPL32 PTBP2 TSEN34 RAD21 SEC62 PRKCA CSTF2 SFPQ GNPAT NUCLEOLIN SF3B4 HNRNPL GTF2H1 TOE1 PTK2 ELOB NDUFB6 MRPL33 RPS28 RPS13 MRPL53 MED1 INTS7 SNRNP70 PAX6 RPS16 SRA1 EIF3L NDUFB11 CDC23 NAP1L1 YBX3 POLD1 MED17 MRPL17 RACGAP1 RPS6 ATP5PD MAD2L1 ASB6 PNKP EWSR1 JAM2 CBFB ARID1B FXN H4C1 BRF1 RBM25 RPL13 DNTTIP2 POLD4 SMC4 OGT SKIC3 NOTCH2 HSPB8 TAF7 PCNT SRSF7

Column: 41467_2021_25288_MOESM4_ESM.xlsx-Outliers-Figure_4A
Caption: by chromosome loss, we performed transcriptome and proteome analyses of monosomic cell lines RM **1**  Supplementary Data 1
Genes (5): CYBC1 CSRP2 TRAM2 MCFD2 EMC10

Column: 41467_2021_25288_MOESM4_ESM.xlsx-Outliers-Figure_4B
Caption: by chromosome loss, we performed transcriptome and proteome analyses of monosomic cell lines RM **1**  Supplementary Data 1
Genes (12): CAV1 BEND3 YWHAB NEDD8-MDP1 FLNA NPM1 CTTN H2BC15 TMSB4X CTSZ RANBP1 H2AC6
